Gene lists read by software from the paper's tables and supplementary files (Rummagene). Names were converted to human gene symbols, whatever the organism studied; row order is not kept.

Genes (48): SEPTIN14, SPAG1, SPPL3, UBE2B, SLC52A1, UBFD1, WDR4, STX6, ZNF235, THEMIS, SIX6, SLC25A43, SFRP5, SYNDIG1, SLC41A1, ZNF302, YIPF7, ZNF615, SSC5D, SEPTIN11, TATDN2, SEPTIN6, SLC25A6, ZNF438, VAC14, SMPX, TNFRSF9, ZNF512, ZSCAN25, SETD6, TMCC2, SLC41A3, TOP2B, SELENOO, TRPC5, ZFPM2, SIT1, SLC25A41, SLC13A3, SIMC1, ZC4H2, VCAM1, TMIE, SF3B1, TAF5, TOR1AIP1, SHF, TMEM200A
Column: 10434_2023_13219_MOESM1_ESM.docx-1-RNF5_copy51
Caption: Supplementary file1 (DOCX 63 KB)

Genes (26): SHF, ZNF691, MANSC1, MRPS14, SPAG1, NHLRC3, AGPAT5, SF3B1, BMI1, SIX6, KCNV2, BACE2, REXO4, TATDN2, CALCA, SYNDIG1, POMGNT1, SLC41A3, MFSD2B, HBS1L, SELENOO, ANGEL2, EIF4A1, DLGAP5, RBM12, OCSTAMP
Column: 10434_2023_13219_MOESM1_ESM.docx-2-Gene
Caption: Supplementary file1 (DOCX 63 KB)

Paper: PMC10175396
